Gene lists read by software from the paper's tables and supplementary files (Rummagene). Names were converted to human gene symbols, whatever the organism studied; row order is not kept.

Genes (292): ARNT2, OR2S2, USP30, INS, ULK3, HLA-DRB4, ASIC5, HOXC10, POLR2J2, LTBR, SELENOP, SERPINE2, FER, ABCC1, H3C13, FAM20A, GJB6, PLXNB3, UNG, PSMC5, M6PR, KRTAP5-2, RPS3, EQTN, GNAS, ATP1B3, ZNF219, GNG5, DMRTA1, GNA12, VIL1, RPL39L, PTGDS, MECP2, HEG1, ST6GALNAC3, FOXN1, HIF1A, TFAP2B, RHOU, HSP90B1, PHKG2, SLC4A8, SLC8A1, UBE2C, DNM2, INCENP, PGLYRP1, ELANE, OR2T35, PTPRN2, KLF9, TRIP11, NPY5R, ALKBH2, DNAAF5, ELFN2, HAND2, APOA1, CAAP1, CD44, INSL6, IL33R, PSMD4, ACE, APOC2, CRK, SLC22A2, ADAMTS2, SLC4A5, AKR1C4, TEX11, RAC3, PPP2CA, FZD7, CAMK2B, PDIA5, THBS1, MYH9, DPYSL3, BRCA1, RAD52, IQGAP2, GNPAT, DARS1, ARHGEF10, P2RX6, PTBP2, BMPR1B, CCL7, BMPR1A, ABCC4, PUM1, TRPM2, RARA, WT1, CABYR, TNFAIP1, ADCY5, EIF4A3, GTF3C6, PTPN14, IFNA1, CDH2, CFLAR, PANK3, MAP1LC3A, TRPV1, TRPM6, INA, CAMP, BIRC7, IPMK, MAGOHB, USP4, PAX8, NRXN1, MCM3, DCC, TAS2R13, PSME2, PTPA, RHEB, SOX18, PPP4R4, DMAP1, RANGAP1, RPS20, GPR25, PKD2, CHRAC1, HNF4A, ACTN2, CAVIN1, TXN, FGB, CACNB3, MSX2, VARS1, RAB3B, FOXD4, VAV3, PPBP, ARL6, ANAPC15, TNFRSF4, GUK1, TBX3, DHRS4L2, TP73, HAUS8, BPIFB1, PBK, SMO, CCR7, OR52E6, TGFB1, TRIM27, AKT1, RAB7B, LHX3, CAT, IFNA8, ITGA2, PHKB, IRX3, STING1, ZNF837, ATP7A, GALNT14, AXL, RAB11A, IL15, FIS1, XPO1, SGTA, AKAP5, SSR1, FOXC2, PARK7, MED21, PSPH, EPOR, NDUFA10, ATPAF1, BCL2, LPO, MTA3, TCF4, KYNU, RASEF, ATP2C1, NOS1, SGK1, SPATA6, MUL1, TMPRSS6, TRPV3, ZACN, GSX2, IKBKE, PIK3R6, SH3GL1, TRIM10, CSPG4, SMAD7, RAB17, RPGR, TNK2, CHD7, KLHL9, GDF6, MAPT, PML, SLC25A33, ZSWIM6, TRIP4, PSMB9, FAM9A, EXOSC9, SLC27A4, AHSG, IL12A, TUSC3, CLEC5A, NUP153, RAB27B, SLPI, ZMAT4, BAG6, LRFN1, CRIPT, NR2F2, RASA1, PLEKHG2, SC5D, NFKB1, RDH14, SEC24D, PIK3R4, GK2, STOML2, ABL1, FOXD2, SAMHD1, CEBPG, MUC6, DLG4, GIP, GGTLC1, NUP98, SNX21, ANXA5, SULF1, DKC1, TET1, NR4A3, JUP, KCNC3, BMI1, HRC, PLXNA4, NR2F6, DNAL4, ITGB1, EIF2S2, MAPK15, FAM162A, ERBB2, MBD4, ZDHHC11, PGLS, RFX6, HIBCH, LRP2, ST6GALNAC4, FMN2, PHETA2, CXCL2, COL3A1, SIRT1, DPF3, MRPL10, ENPEP, FURIN, RPL38, MYO6, IRX2, VPS37A, CYP7A1, VTI1A, XRCC6
Column: pone.0200003.s006.txt--Unnamed_533

Genes (289): TPGS1, RNF13, FMR1, MSN, MEF2C, PARK7, MANF, TNFRSF10B, HID1, NES, CA2, OR1F1, TMEM165, ANAPC2, PSMD14, GNGT1, ESR2, LLGL2, CIB1, PRICKLE2, HUWE1, KAT6B, CORO1B, OR6S1, PRPF19, ECT2, GTF2F2, BIRC7, PCBP2, SOCS2, DOC2A, AXIN1, UBE2V2, TPD52, TRIM27, CNDP2, FBLN1, WAS, BRD8, HBEGF, MRPL40, TIAM2, TREM2, CPSF2, CFC1B, LPL, PLA2G10, WDR75, SPAG16, GRXCR1, MAPK7, RPA3, DMAC2L, OGT, TRAF2, IRF3, OR10H4, OR51G1, SPTLC1, TMSB10, NR2E1, PANK2, PTPRJ, MAP3K11, OR4A47, CCL19, CD74, SHH, ACVRL1, MICA, ASXL1, PTGDS, RPS19, ATP11C, EREG, AACS, GRM7, MAP2K2, TNKS, DYNC1I1, COX19, CDH4, GLI3, APOBEC3G, ATP6V0C, LGALS9, CCDC22, CENPQ, CHRM1, IL1B, PRKAR2A, STK32C, ARHGEF10, CRABP2, BCL2L2, CCM2L, NARF, PLAUR, HLA-DQA1, ATG14, SCNN1G, FGF3, TRAF3, LRRC46, MRTFA, ADAMTS14, FOXO1, TAC1, CPTP, RPS23, SNX33, MRC2, MED12, SOD1, ZNF836, CREBRF, ITSN2, NPBWR2, HERC5, FAIM2, TBL1X, TMEM47, SERPINB3, SEMA4F, BATF3, LONP2, LDB2, CALM2, EHD1, VIM, RHOA, HLA-A, MBD6, PGS1, ALKBH5, ELF5, CCL13, ACOX1, NFKB1, DYNC2H1, FFAR4, ESRP2, FZD5, MAGEA2B, SOX12, IGF1R, MUC4, OBSCN, FGF8, RHCG, TBX15, MAP3K13, UROD, ACVR1C, CUL7, FAS, ARID2, TTC19, TMEM100, PRMT1, DVL3, ATG5, MAP3K7CL, CAPN1, NIM1K, ZDHHC2, TRMT9B, STX8, KCNA5, NME2, TP63, NAMPT, PDE4D, PDIA2, FGF10, ROBO1, AARS1, KRT19, PSMA3, KCNG4, PTGES3, BAX, RUNDC1, DOCK7, CTSH, CIP2A, NAAA, LRP5, CLN3, RASGRP3, ATP6V0E1, RXRG, CDK1, ADCY9, CALHM3, CHRNG, U2AF1, NDFIP1, EPC2, SLC22A14, NTRK1, MARK2, SESTD1, GGA3, RP1L1, OTULIN, MRPS11, PRKCA, IFI16, RAMP2, KCNH8, THEM4, TRIM62, SRP68, ADGRG2, TRIB3, GHSR, TYMS, PTGER4, COX7A2L, NR4A3, EFNA5, FYN, SPDEF, ADRA1A, NRAS, SOS2, ICAM1, TMEM216, DNM1, APOE, WNT3A, TMEM170A, ANXA7, ARPC3, SMO, GTSE1, EIF4E2, JAK1, PSMD13, SERPINB8, MAPK10, HTRA3, LPAR2, ROS1, FARSB, GGTA1, CAMK1, RFC1, LAMP2, AVP, SEC13, LEPROT, PPARG, HSPB1, NTS, SOX9, AFG3L2, NUB1, C7, ABCG1, ATP6V1A, THOC1, SERPINB2, ZCCHC12, PAK4, ABCG2, CCL4L2, HSD3B2, EXOSC4, OPRM1, EOGT, SPRY1, MEF2D, HSPB8, FOXA1, ANAPC1, CACNG8, KLK14, FOXA2, DNAJC15, SFRP1, PTPRO, RHBG, SRF, NOX1, FOLR1, FGF23, VAPB
Column: pone.0200003.s006.txt--Unnamed_534

Genes (292): ITPR2, CUBN, CDKN2A, GATA4, ILK, PPP3CB, TBC1D8B, FGF2, TOMM7, MSR1, CLTCL1, LDLRAP1, PIGX, OLIG3, ARSB, TAB1, DUSP6, RRP7A, MIIP, PAFAH1B1, SYCP3, DBNL, TIAL1, CCL16, VASN, IQSEC2, PKD1, IFITM2, RAC1, CD2AP, ANAPC16, CEBPE, IFNA21, PLAC1, TMEM33, TBX1, RNF126, NODAL, GDPD5, NCOA1, ELK4, INPP5K, TMEM109, MRPS21, CALM1, POLR2I, KLF4, RAET1G, UBE2D2, MAP1S, VAC14, TLR9, RTN4RL1, PCDHA12, KRT19, KCNK13, MAN1B1, ZGPAT, GOT1, DCUN1D3, RBX1, GMFB, CAT, CCL8, P2RY2, CHMP7, AHRR, CXCR2, SLC25A37, FARS2, CCR2, BAX, SFN, PLEKHA1, NDFIP1, OR56A3, C8orf44-SGK3, ITGA1, PCP4, ACOT2, DDC, MICALL2, FAM110A, SOX8, CAPZA2, CDK5, LYN, OR8B3, THYN1, GRIA4, MAGEC2, P4HA1, GRB2, UBB, KCNS2, TRIM15, GRXCR1, CBLC, MYF5, NTSR1, CTSH, KRT12, GDI1, STK38L, AP2B1, SPINT3, GNPAT, NLRC4, PHACTR4, DYNLT1, HRG, PATZ1, PROS1, PNPLA8, AMER1, CDC20, LPGAT1, CAPN3, G6PC1, CRHR1, KIF2A, DNAAF19, PDLIM3, CD40, NEFL, CHST4, HLA-A, INSR, TLR2, FZD5, NFKBIE, WNT2, BAD, ARHGAP6, MAST1, HERPUD2, TTF2, LGALS3, SMAD3, SEC61G, P2RX6, SLC11A1, ATP1B2, TMED2, IRF1, CTTN, JAK3, MPP3, ATF4, CELF5, SPATA22, HOMER1, ARHGEF1, MBL2, PYCR1, TACSTD2, FGF6, CXADR, TRIM3, ATP2B1, IL27, NEK3, OR5AK2, FMO2, TACR1, PTPN6, RPS17, PPP2R5B, TG, USP4, PIK3R2, TRAF5, PLOD2, TAF1L, CCT6B, ZMYM6, SEMA7A, DAB2IP, NR2C2, KPNA2, ZNF430, CIMAP1D, AKR1B10, OTUD7A, DUSP8, SENP6, SCARF1, PHLDB2, HIPK2, PDZRN3, RUVBL1, UBE2S, ULK2, AGO2, FAF2, INS, MTCH1, GALNT9, CCL4, TUB, GGTLC1, RFX6, HUS1B, RC3H1, CRYBB1, LCK, SKIL, HOOK3, MKS1, RNF13, UQCC2, IL11, CACNG1, PSMA7, POTEE, NPHP1, VSIG4, IGFBP5, REST, AMOT, SEMA4C, MYL7, TRPM8, UBE2D3, TRIM27, GATA3, SSB, MYO7A, CYB5D2, HPSE, SLC22A17, CAV1, NKG7, PRKDC, LHCGR, H2BC11, APAF1, ECD, LTBP2, SLC50A1, LRRTM2, WNT5A, ANXA1, PIGS, TAF4, SLC38A5, ACER2, TCAP, BEND3, LRRC8A, STX4, CCL3L3, H4C5, CIB2, SMAD4, COL3A1, H3C4, PRKCZ, STAT5B, MAPK8, HAS2, CPNE3, CDON, DCLRE1A, NDUFAF3, IFT38, GRK1, SULT1A4, SUGT1, SYT1, GPR139, PHF13, SRF, ANO3, SRRT, UBASH3B, KCNJ11, CTSS, RAD51D, CHAC1, PRKAG2, NPY1R, NMU, INVS, WWOX, AP3S2, RAB11FIP5, TSPO2, MEOX1, EPHB1, CEP192, RELA
Column: pone.0200003.s006.txt--Unnamed_535

Genes (290): PSMA1, EGF, CDK4, OR5V1, TSSK3, RTN4RL1, LNPK, COL11A2, GORAB, RECQL5, SIN3A, LEFTY1, HS6ST2, AMER1, AHCYL2, RNF222, LRRC45, SLC39A5, CCR1, ADAM8, HBM, RACGAP1, ASB6, OR2I1, TRIM6, SYNJ2, COL6A1, DLD, RHOU, IMPACT, DDX25, CD40, IHH, AP3D1, PSMB3, AJUBA, GPD1L, ATP13A5, PSMD13, KCNH8, PRMT2, ISLR2, CREBZF, MAN2A1, MYOCD, XPO1, SFTPC, GRPR, GPM6B, NLRP1, PTTG1IP, SRR, CFP, TMF1, STRN, IDI2, RPL32, PTGS2, GUCA1B, OVOL1, PTGER3, ATP2B2, BMP2, PDCD1, HAND2, CASP3, CMKLR1, POU4F3, LZTFL1, PIH1D1, GGT7, COPS8, MTF2, FIS1, OPRD1, MAP3K13, PRRX1, GPAM, MYO3A, TGIF2, TOMM70, NUDT16, PKHD1L1, NUBP1, FITM1, RAB11A, ATP9A, RAD21L1, SERPINB4, TRIM14, FMN1, MED25, AKT2, ADNP2, FERMT2, XCL2, RPS26, IARS2, ST3GAL4, TRIAP1, P2RX1, IL6, MRPS26, COPA, CLTA, EXT2, FOXC1, APOD, THRB, LGALS3, MAGOH, RIGI, TMUB1, H1-8, AGTR2, KNDC1, NDUFA2, UBASH3A, EPHA4, ABCA1, SLC10A1, CRY1, BAD, GSTO1, CD164, HACD3, PPP1CB, DNAJA3, CDC27, IL6R, GABRR3, EPHA1, MAPK11, SERPING1, CORO1A, GABARAPL2, CPLANE1, FCER1G, SDF4, GREM1, CYP2A13, PTPRN2, LMOD1, NR3C1, TUBB3, SACK1D, ABCA7, PRKCI, ACTL6A, STXBP5L, DHDDS, ESR1, PPP2R5A, ARHGEF11, GRIN2A, UBE3A, YWHAE, IRS4, SHROOM3, EPHB2, DSG2, CNOT3, CCN2, BRCA1, NR4A3, JUN, MYH14, MAPK12, PAQR3, GLI1, ODC1, GEM, CASR, SMARCD3, CARMIL2, NKX6-1, CARM1, DEFB103B, CDA, PRAMEF1, RAB8A, TAF1L, CD28, EHF, RAB3GAP2, MYOC, CYP11B1, SMARCA4, DLG1, OR51I1, ERCC5, LRP6, CCAR2, BHLHA15, USP33, BAG6, TIMM10, ACAP2, CCL7, ILK, RALB, COPS7B, IFNAR1, SEC24B, ARID1A, ZNF12, INHBB, CD8A, RPS28, ANG, MKKS, MDM2, HES5, COX8C, COX8A, CAMK2A, PSMB8, SREBF1, MC1R, RIPK1, SLC34A3, KCNS1, TRPC4, SAP30, RPS27A, PDC, MYEF2, AAMDC, RXYLT1, TYR, SMAD3, NME6, PLXNB3, TSPY4, ATXN2, RPL5, RNF7, SLAMF1, UCN, SFPQ, IMPDH1, CCNQ, CD200, ALPK3, CTAG2, CHMP4B, HIF1AN, HSPB6, DROSHA, CEBPA, RUVBL2, IKBKB, CYLD, PPM1M, TUT1, HERC2, MIS18BP1, PGM2, BMP15, CPEB3, FGF1, PLG, RBL2, GOLGB1, PTGDS, TRMT13, PFKL, MTRFR, HLA-DRB4, TEN1, KLC1, COBL, PRELID1, PRKAG2, YARS2, USP15, RAB41, EZR, KAT2B, CST11, HAUS7, ENO4, RHOXF1, HINT1, BMP3, LPAR1, ZMYND8, GTF2H2, PLEKHA8, TAS2R31
Column: pone.0200003.s006.txt--Unnamed_536

Genes (285): MC2R, TRAM1L1, UMOD, SDCBP, COL17A1, DYNC1LI1, HRG, RBM14, MAPK8, PGM1, SUMO1, PAWR, BRAF, LENG9, DBH, S100A9, FAIM2, HYCC1, ATP6V0A2, ERBB2, SIX3, EFNA1, ATRAID, MAFG, LEPROT, DCTD, RGS14, ZBTB4, CPT1A, HTR2A, DMTN, ADGRB3, CAPRIN2, SELENOS, PBX1, PLA2G10, SCN3B, SERP2, YWHAE, INCENP, NPRL3, SIAH1, SMAD1, BTLA, IQGAP1, POLR2K, GSTZ1, SPAG16, CST3, FFAR2, RPL26L1, SCO2, GPIHBP1, PPP2R5B, MRC1, MRPL22, EGR1, CNTROB, PRKCA, CALCA, PRDM4, PLAU, MAPK1, SYVN1, PRKCD, TAF11, RPS12, MEA1, SYTL2, ATP6V1G2, ARFIP1, LGALS9, POU4F1, CTNNA2, NTF4, PPP2R1A, KCNG4, C2, PDGFA, UHMK1, TDRD12, VN1R2, IQCB1, TAX1BP1, HERC2, RET, LONRF2, ANAPC2, SMARCA4, SCFD1, UBE2E1, RBM38, BBC3, RPH3AL, NFATC4, GADD45A, SHANK1, TGFBR2, TBX2, PMP2, GABBR1, BMPR1A, RAPGEF3, SMURF1, IFT57, PROK2, UBR2, RAB11B, RPS25, RXRA, HMGB1, ATP1A2, ABCG1, NHP2, BCKDHB, COQ6, DCAF6, UNC50, INPPL1, STRA8, SPIRE2, SRGAP2, PER1, HLA-DQB2, MGMT, FUS, LPAR3, AKT1, IL18RAP, APOM, RRAGC, DERL1, ERAP1, ZP2, CARD9, GAPDH, TGFB2, SLC5A10, SOX9, NME7, RAB11FIP2, DPEP1, LTA4H, TBL1X, CRHR2, OR2B6, ABCA3, SCNN1B, PPBP, WNT6, PANX3, PSEN2, SLITRK3, NDUFB1, LLPH, MAPK8IP3, HGF, PDGFRA, EVI5L, MGAT1, CHKA, ZNF639, HFE, SMO, FGF2, CHST1, CLCN3, ADORA2A, SLC25A11, SFRP1, MSL3, COL18A1, GNAQ, ZNF37A, NDRG1, FGF9, RAB1A, FBN1, TRIM39, TGFB3, KIF2A, TFAP2A, AIFM1, SCAMP5, PBK, JUN, LPCAT3, TNF, BMPER, ATP5F1B, PSAPL1, SRD5A2, PPP1R13L, MAPK7, HIP1R, KLF4, SNTB2, PGLYRP3, PRKCZ, FAS, GLI3, OPA1, NEK2, HOXD10, RFLNA, CBFA2T2, CCNB1IP1, PRKAB2, YWHAQ, SIRT2, PIP4K2B, OR5M10, CLIP3, HES5, OPRK1, STK26, SEMA3G, SMAD7, LTF, DRP2, THNSL2, SLC8A1, GRK4, STRN3, TNFRSF14, MEF2A, OS9, SERPINF2, PTTG2, IRAK4, TBC1D25, KRTAP20-4, FADS6, RASGRP2, RSAD2, FZD9, DAP3, MAPK9, PTEN, FAF1, FAT1, KCNIP2, PLCE1, BCS1L, DYNC1LI2, LRRC15, JUP, ADORA1, SAA1, IMMP1L, STX12, STC1, GABRA5, SHANK2, E2F6, ASCC3, UCN, ACE, ADGRL1, SEMA3E, EHD1, RBMX, RTN1, FGF13, COX5A, ZBED4, LCAT, CACTIN, SORD, NSD2, ZNF708, PHRF1, CDK5, SMC5, GCKR, GOLPH3, USP17L7, PYDC1, PDPK1, CADPS2, TMOD4, MRPL34, CDC34, GCK, TRIM62
Column: pone.0200003.s006.txt--Unnamed_537

Genes (290): APOA1, TSPAN32, RAB1B, LSM2, CKMT1A, SPPL2B, PDE2A, LILRB1, GATA2, KHK, ATG12, AHCY, MC3R, AGER, RPL27, ANAPC4, GAS6, HOMER2, EOMES, APOA2, OASL, DMRTA2, PPP5C, SHARPIN, INTS2, CLCA4, CENPF, HAP1, C1GALT1C1, CALCA, KAT2A, EGFR, SMARCAD1, SMARCD3, CBX3, ARHGAP42, RPS15A, RPS25, DNAH3, MDFIC, TRPT1, MUC12, KCNF1, MMD, SPINK8, CLIC5, CDH2, FGF18, BCL10, TEX12, MAP3K7CL, KIF16B, WNT7A, HLA-G, NEUROG1, CEBPB, HSP90AB1, NFKB1, OR4C13, POMGNT2, WFDC12, TDG, SEC23IP, DNAH11, CCR7, KCNA3, PLPP3, MED1, AGPAT1, BOC, NELFE, FGF10, NOLC1, C1QTNF2, ZC3HAV1, NTRK1, GRB10, GRB14, MAPK10, INPP5K, GLIPR2, QDPR, PTPN14, PIK3CG, CTSK, ATP10A, CDC7, PHGDH, TRNP1, F11R, VAMP2, EGR1, ANXA13, CASP9, GSX2, NT5C2, ACSF2, UQCRC1, SNF8, TMOD3, TYMS, SLC17A1, OPRM1, DRD3, PLK1, SLC4A3, TRIM32, RBX1, RPS6, OVOL1, IRAK2, ZCCHC24, ERMN, INHBB, OSTM1, SLC36A3, DOC2B, CYBB, ATP1B3, SETMAR, BRK1, MTPN, STK11, CSNK2A1, PRDM12, BRD3, MCM3AP, PPP1R12A, ANOS1, AGTR2, HLA-DMA, DCAF13, TYMP, KCNC2, UNC93B1, WDPCP, NEDD4L, TXLNA, FAM9C, NSMF, DOCK4, ZNF385D, TPR, RHOH, TAB3, CDKN1B, UQCC2, PF4, TMX1, MMP21, LLGL2, RAP2C, MMS22L, TAOK2, CCL17, TRAPPC4, BCO1, PRPF19, RGMA, LMO2, SYT13, TRIM13, GPC6, BPY2C, SSH2, PSMC4, BARX1, SAP18, HEPH, SEC61B, KLK14, PPEF2, ARL6, PLCD4, EIF4G1, VAX1, ARG2, DERL2, BRSK1, CAND1, DKK1, WAPL, ARHGAP32, NPPC, ARK2C, SLAMF6, OR4K14, B4GALT5, CACNA2D1, PLA2G5, SMAD4, MEOX2, MYH9, LHPP, RIMS2, OPRL1, BRMS1L, WARS2, BRAF, ASCL2, BCL6, RBM5, KIF23, IDUA, WDR33, APOBEC1, ADAM17, EPHB3, OGT, AKIRIN2, PSMD12, FGD3, IFT122, CEBPA, FBLN1, NAPSA, SHMT2, TMEM214, DNAJC3, MAP3K10, PACSIN1, NOP10, PDCD10, NELL1, ANGPT1, ALPP, TNFRSF1A, RPH3A, UVSSA, GJB3, PML, PSMD4, EIF4A3, LIFR, NR1H4, CRYAA, COX11, TRIM56, ADA, MEN1, EXT2, CD55, ATP6AP2, IL25, IL13, BID, SMAD6, SMURF2, ZEB2, COL1A1, USP33, LENG9, NDST2, SMAD2, HSPA1B, AGBL4, HCK, CREBL2, PHLDA3, IFT172, NDC1, DDX3Y, NAA16, TUBGCP3, CDC42EP4, ZNF516, HSP90AA1, DAZ2, MTOR, RUBCN, APOC3, URI1, ATP13A1, RANBP1, TRIM52, THPO, RAMP2, PHF12, SERPINB8, OR4X1, AMTN, ZNF256, AK7, ITGAV, SIN3A, ANP32E, PLK3, UBE2D1, UBE4B, CTSG
Column: pone.0200003.s006.txt--Unnamed_538

Genes (291): NMRAL1, MYO3A, ELN, TBC1D16, NR5A2, SCP2, HNRNPR, MRPS10, KCNK15, SCNN1B, PDPK1, VRK1, DGKZ, OPRM1, MC4R, SCFD1, FXR1, TSSK1B, CD34, HDAC1, CCL13, ROMO1, THRA, MAPK13, SART1, CARMIL2, CD80, MITF, KCNU1, ME3, MAPKAPK2, CD36, TMEM67, ANKRD1, PDLIM5, CKS1B, RGS14, ATP5F1A, MYO1B, BMP4, PDK4, PDGFRB, VAV2, RPL13, DUS2, TBR1, SKP1, KIAA0319, DLG5, ACSBG1, SMPD3, SSTR3, IL26, NFKB1, HUS1, MED1, COX4I2, SNPH, RIMS2, BTG2, NR1D1, ATP2A3, LMTK3, KCND2, SRPK2, SIAH3, TULP1, BUB3, KLF7, PRKCE, LRP5, EFNA5, HHIP, IRS1, OTUD7B, HDAC4, FCF1, IFI6, SERP1, BMP8B, HLA-A, MSH2, STRADB, PI4KA, RNF152, KCNQ5, ADAM10, COL5A1, PSMD14, PDHA1, PRDX4, UCHL5, LSP1, IL15, RABEPK, MAP4K5, KEAP1, TWIST1, ICMT, STX3, P2RX3, DEFA6, HTT, INPP5K, ALG10B, NPR1, CUL3, ABCB1, MAP3K13, LSM6, ATP6V1C1, AIF1, GALNT6, TP63, PAF1, TRIM17, MAPK11, MAP4K2, RAB3IP, RASA4, CSK, DPEP1, TRIM11, PRKAR1A, NDUFS2, PLSCR3, DGKH, HCFC1, CACNA1B, COL4A1, ELP2, TBC1D3C, OR1I1, TRPV4, ELOVL5, DARS2, IL2RG, AVP, ID2, HECW2, PPP3CA, CHMP3, H4C2, STC2, SERPINB9, PCSK1N, PARD6A, SEMA3E, ICAM5, GATA3, CEP290, ZEB2, STXBP4, ABAT, PKDREJ, LLGL2, RUNX2, TNFAIP3, SSH3, LRRN3, HLA-C, EZR, APEH, REEP6, BAHCC1, UNG, WFS1, KNL1, IFNA4, USP21, PSME2, UQCR10, FES, PRKCB, PCDHGA2, CLTRN, SLIT1, TRIM38, G6PD, SYK, RPS4X, GNS, CSPG4, TGFB2, FGG, COL3A1, RABEP2, BAD, DEPDC5, ASTL, WBP2NL, RUVBL2, SNAP25, GRB2, BMPR1B, AGAP2, EPB41L4B, TESK2, CD274, OAS2, CAMK2D, PNOC, LRRTM3, NPFF, HAND2, NR1H3, PICALM, RAMP2, CLTB, GLI1, TRIM28, PRKAR2B, ZNF395, HNRNPM, ECSIT, GCLM, GRIA4, PRIM1, CTHRC1, ABCA13, CLIC4, NPY1R, TAP1, FUT8, HAUS6, STAT3, MRPS26, ATXN2, FASLG, CALCOCO1, POM121, STIM1, GRIN2D, PPP1R3C, PIK3CA, MYOD1, SERPINH1, ADAR, HAP1, TBC1D9B, CTSB, NOG, UHRF1, ALDOB, TSPEAR, PTTG1, SLC25A3, GRPEL2, ADGRG3, FBLN1, SLAIN2, SART3, PSMA2, ADAMTS15, ERN2, GPIHBP1, BFAR, CDS2, IL11, CHRNE, CDC42, ZFYVE28, CYP1A1, GLIPR2, OR2A4, TCF7L1, GLCE, TACR2, CCNE1, CYBB, HAND1, BMPR2, EPHA5, SUSD2, ADCY1, LILRB1, BAG4, CBX3, SIRT3, CNGA3, PAEP, SHH, ALX4, UPK1A, MYH3, TFAP2B, NDRG2, PTPN11, CYP2A6, NTRK2, TP73
Column: pone.0200003.s006.txt--Unnamed_539

Genes (288): RAP1A, MTCL2, IL1B, WFDC5, EPHA5, CREB3, KAT2A, TCF7, SLC4A3, TPO, BCAP31, GSK3A, TFRC, PTPRD, TRPM7, MAP2K2, CHMP1A, EDN1, SEC61A1, ZSWIM6, PAQR7, OR4C46, PDE7B, GUF1, ATP6V1B2, ST8SIA1, ADIPOR1, XCL1, SFRP1, SLITRK5, GCK, BASP1, CDK5, KIF5C, PIM1, WNT1, FXYD4, ZNRF2, STK39, HES3, MACROH2A1, GNPNAT1, ERBIN, H2BC5, DHCR24, ROPN1L, SIRPG, DAB2IP, YWHAB, RIMS2, C1QTNF12, H2AZ1, PEF1, VEGFC, CAMSAP1, AGR2, YWHAE, SCO1, MAP3K15, GPR183, ZNF773, ARHGAP5, TAF13, ACSF3, IFNG, DUT, STIM2, DCUN1D5, ADAM22, PROK1, AQP2, CNOT3, EIF2AK2, KCNIP1, LAMB2, SPIN2A, PIP4P2, KDM5B, NOP10, ADCYAP1R1, NRARP, VPS4A, ECM1, BRINP2, TCF25, MAP3K13, C1D, ABCG1, NR4A1, NDRG4, DAZL, FEM1B, CD19, CCL23, NBEAL1, RAP2A, LRP5, RAPGEF2, PIGQ, TPST2, RAF1, PIN1, KIRREL3, SCN8A, NUP62, SEMA4A, RIF1, MAP2K1, TYR, RAI1, RDX, CDS2, ABCA2, CLP1, SEMA7A, RAG1, TENM2, SMAD4, CCDC66, ALG10, INO80B, TRPV1, CADM2, UCK2, IDH1, BCL2L13, GADD45G, TBC1D13, LCP2, HSPA1A, PRKACA, MERTK, HHLA2, TRPV4, SAMHD1, THRA, CD2AP, MGME1, BLOC1S2, RARS1, SRP19, SLC2A4, CASP3, PI4K2A, PRKAB2, GADD45A, PLXNB2, THY1, SLC39A6, IL33, STRADA, CDH10, ADORA1, CORO6, THBD, RORB, SLC9B2, AURKB, ACER3, GAPDH, SERPIND1, ATP5MG, ZC3H8, KDR, RHCG, KCNC2, SPATA9, UBE2L3, UBB, DRD1, ELMOD1, AEBP2, CDH1, JAKMIP1, GTSE1, ANGPTL3, COG3, TGFB2, TRAF2, DNAJB6, PHB1, OVOL2, LILRB2, SLF1, IFT88, GJA1, MBOAT7, DNMT1, ACY3, CLEC16A, NLK, S100A13, AFF4, MNS1, CD69, ADA, UNC13A, SLC27A4, TBC1D25, PBX2, EDN2, COMMD1, APOE, SRSF6, MAX, ZNF383, CSNK1E, CRIPT, GRID2, TAF7, PFKL, CCNK, NPTX1, SEMA4G, WNT3A, LUM, RAMP2, CHM, UPF1, CCL17, ADGRB1, CD40, TMOD3, PGLYRP2, UCP2, SYNJ1, PARL, GLS2, KIF1B, JUNB, LTB4R2, PIK3R4, WDR75, VIM, RTN4, DMTN, GCG, LMCD1, GABRG3, SLC30A3, PTK6, BFSP2, PDPK1, NUDT5, HCST, DHTKD1, PTPN11, TBC1D22A, MC5R, PXN, GRN, OR1D2, CCR5, TRH, APC, GPLD1, GPIHBP1, MAPK9, RNF34, HNRNPLL, CDKN2A, DNAAF19, TAS2R16, BEND6, ADO, ADRA1B, CD63, NOD2, CCNT2, DGKE, LARP4, ATP5F1C, PRKCZ, RAB11FIP5, KRT1, CNOT11, OR2G6, NEUROD2, TDG, STX18, PRF1, GRB2, CRTC1, PAX5, MAPK3, ANKRD13C, NCKAP1L, KIF26B
Column: pone.0200003.s006.txt--Unnamed_540

Genes (288): CEP43, HLA-DPB1, ABCA4, CHGA, COL18A1, MAP2K2, RLIG1, GTF2H5, OR7D2, PPP2CB, MTR, MAEL, BRCA1, PSMD9, PI4KA, HMGB1, APOH, FKBP8, CLEC18B, HAS2, AASDH, ESM1, NF1, RPL29, ICAM2, AGTR2, TRIM5, PLSCR3, PIGR, NPPC, NCF2, TRIM13, SFPQ, MRPS27, SYTL1, KDM6B, TRPM2, SMAD4, RAC1, BATF, RAB35, FUT9, CATSPERD, CHCHD4, WWC3, ERBB2, ADGRV1, TBC1D30, MAD1L1, ITPA, FBXO5, GRIN2A, KPNA1, ADM2, CLCA1, AKAP13, SORBS3, CDK7, EDNRB, HDAC10, UGCG, SEMA4C, HEXA, TP73, DRAXIN, PAQR8, STIL, TCF7L2, ASAH2, SLC39A14, SERPINB5, BPY2B, TGFBR1, ESR1, ITGB1BP1, FKBP15, OR7G2, MSRA, FERMT2, PCNT, RORA, GGH, ABL1, GBA2, SMURF1, MAN1A2, H4C6, OR2T35, SERPINE1, OR1F1, SCAMP5, AICDA, GADD45G, YBX3, KCNQ4, NR1H4, PEX2, PRDX1, RPS6KA3, ID2, REXO2, ITGA2, ARHGEF4, PAX2, SAXO6, CPT1A, CDH20, SHARPIN, TRAF7, PCDH12, NDFIP1, RHOH, FSHB, CRYM, SCX, ANAPC1, VTCN1, EXOSC3, CIITA, ERBB3, KMT2C, LIN28A, PRKACA, ANXA7, TNR, EIF2AK4, ZNF350, C3, ABCA1, IFNA5, CNOT11, MCF2, LYN, SLC39A8, RHOA, MARCKS, GTF2H2, CHI3L1, NKX2-5, DVL3, C8orf44-SGK3, DLX5, RPS7, CBFB, ARPC5, DGAT1, ING4, KLHL9, CD2BP2, AP3B1, PSMD7, ITGA3, PF4V1, CCL1, ELOVL7, ARIH1, ZNF66, JAK2, ERRFI1, HYAL2, RAMP1, SNCA, FOLR2, NOX1, SEH1L, HS6ST1, TH, PRKCQ, COL19A1, PAK3, SERPINF1, ATP2B4, RC3H1, RAPGEF3, OR6F1, PSMB1, FAM20C, ANO7, PLXND1, BTK, FBXO38, MIF, DYNC1LI1, LRRTM1, EIF4G1, CCL19, PELP1, PTGS2, MCOLN1, PFN2, RGN, CHRNA3, SDC4, CCL27, ZNF93, SYCE3, ST3GAL1, NAA35, GAS6, RRM2B, PSMC3, RABGAP1L, PTPN2, SPATA13, NUDCD2, ITGAV, SMAD1, MMP17, DCUN1D2, FLRT1, FBLN1, NRIP2, DDX10, CAV1, TUBGCP4, OR6B1, KIF2C, NDUFA13, SLC4A9, STX17, XPA, PA2G4, TNFSF18, LDLRAP1, TNF, DAXX, IL17A, HLX, FLT1, DNAJB1, UBE2A, GJB1, LAMTOR4, C2, SUFU, UBE2F, IDH3B, MYOD1, IMPA2, DKK1, ITSN1, TEK, PLCE1, FOXO3, ITGAM, OR1J2, TIRAP, TFAP2B, PRDX6, P2RX7, NTRK1, PPRC1, DGAT2, NAGA, FGR, TGS1, GLI3, DAG1, LAMP2, FNIP2, OSR2, MORF4L1, RTN4, CDH3, QKI, ATP7A, VPS53, AGO2, FGF7, SNX5, RPS27A, PPP1R9A, KCTD17, MELTF, TIPARP, CCIN, FLRT2, CPE, GRIN1, CCN5, SMARCA2, SPRR2D, PTPRQ, NEFH, XBP1, NOS1, KCNE5, MNS1
Column: pone.0200003.s006.txt--Unnamed_541

Genes (287): RNASEH2B, MAX, CYP2E1, ANXA7, CYP2D7, CST8, AFF2, ITGA1, CAT, NADK, SLIRP, SLC8A3, CHRNA10, TMEM79, PCSK9, CAMSAP2, SLC25A43, HS3ST1, SLC17A7, P2RY11, TBCK, CALHM4, UBE2M, IPO9, NDUFA7, NT5E, CD2, SP140, ZNF675, BMPR1B, MEF2C, NACA, ABCC9, CHI3L1, CIMAP3, SNRPD3, DSG1, AQP4, BLOC1S5, PKN2, TNFAIP3, CTSA, CSNK1G1, NAA10, SIX1, CCL2, KANK2, OAS2, LRP5, BPNT2, PRG4, FBXL12, TNFSF13B, KERA, IGFALS, PIGV, CRADD, TTK, CCNB1, NDEL1, AIF1, CXCL9, TBC1D2, PDIA2, BFAR, EMC2, SDR16C5, ATP2C1, PLEKHG7, KLK6, CNIH2, INHBA, STK4, IL33, WFDC1, OTX2, SOCS3, NDUFS8, HSPA8, SLC16A3, DDX19B, HDAC6, MAP3K19, NDUFAF1, RIMS3, P2RY12, SEC24B, MRPS33, B3GNT3, JAK3, SORT1, G6PD, GNAL, TCIRG1, AGBL5, ZFYVE9, CTDNEP1, TP53BP1, TNKS2, DEFB121, MCRS1, TCERG1, HTR2B, TUT7, ENG, DHRS4, QRSL1, H2AC6, NEFL, VIM, ATP6V0E2, TMPRSS2, STOML2, HHAT, NKD1, RALA, BBS4, ATXN7, SRC, HTR6, SETX, FLCN, BTRC, PDE4B, MED17, EMX1, ENPP3, CEBPA, ACAT1, MTSS1, H4C2, FLOT2, GAD1, PLPP3, PRMT7, DNM1L, NOTCH1, MIF, MID1, ZSCAN2, SLC38A3, NR0B2, CALM2, TNFRSF13C, SH3BP5L, BMPR1A, AIRE, HACD2, IFNG, OR2T12, RGS16, SIN3A, DST, MRTFA, LRRC7, HDAC2, GPER1, ITGB1, KLHL41, KLF4, DLX2, DBNL, DDIT3, IRF7, CEP57, RAB7B, HSP90B1, AXL, STMN2, BRCA1, ATP2B4, PRELID1, CLC, PGRMC2, ENPEP, KCNA6, ZFYVE27, H2AC20, STAU1, UGT3A1, PTK2B, VPS26A, CDC26, ACAN, UHRF2, COX6C, RRBP1, WNK4, WIPF2, CRIPTO, MAP2K3, TAAR5, GPD1L, AVP, GBA1, PARP16, OR2C1, PFDN5, ARHGDIB, LATS2, POLE4, ECT2, GNL3L, PRR7, PPP2R2A, LGALS13, RTRAF, NEFH, KRT20, HBA2, CLK4, FGF12, MAP3K11, BIRC2, DEFB105A, UBC, JAK1, KAT7, TERB2, DNAI2, TH, SOX7, OR2A7, PRLR, MAP2K2, NR1H4, ETV3, TRIP13, LYL1, TOMM20L, IL6, CAD, AJUBA, ZBTB18, CYCS, TAL1, ATM, C5, SNRPG, SOCS1, CCDC88A, CDC7, TRAPPC4, THRAP3, FPGS, BRSK2, FGR, WNT5A, HOXD8, FDXACB1, CYTH3, NPHP4, CHMP2B, INHBB, PTBP2, GHRL, LRP6, DTD1, TMOD2, SLC22A17, HIF1A, FUS, MNT, FBXO7, DCT, CACNA1E, GAL, ARAF, RPL23, CHEK2, RAMP2, TBC1D22B, HELT, FGF2, IFNE, SH3GL1, SERINC5, ALDH1A3, ADNP, PANK2, GCNT1, UBA52, CCDC146, FGG, RIC3, SFRP1, CDC14A
Column: pone.0200003.s006.txt--Unnamed_542

Genes (285): GDPGP1, PTTG2, SCN3A, COA1, GSK3A, EIF2B4, STOX1, MYOC, HOXD9, DNMBP, ADCY7, PPARA, CPT2, EYA3, HNRNPA3, NENF, ITPR2, ERAP1, OR4K13, WNT4, HEXIM1, DAXX, CALCRL, THRAP3, GPIHBP1, ACTR3, RAB5B, UCP2, CALB1, CHN1, DPYSL2, DMD, VPS16, CNTN2, CERS4, OSTC, VN1R3, MRPL34, HDAC2, AMHR2, ALDOA, KIR2DL1, IGFBP2, MAP4, TYR, CAPN1, EID3, AUP1, GABRA1, LPAR1, TLN1, IL17A, PDGFB, PAK2, UCHL1, GAS6, ABCF1, APIP, H2AC18, VDAC3, HAMP, ACVRL1, NR4A2, TAB3, GET4, UBE2L6, B3GNT5, HSPA8, DAGLA, CCR5, CD2, RIPK1, VIM, GPR42, WASL, PLCZ1, KNG1, PPP1R13B, PDCD6IP, GTSF1, MRPS27, H2AZ1, TFRC, FGB, ATP6V1B1, CDK5RAP3, TSC1, KRT72, FANCC, TERF2IP, KANK1, YBX3, ENG, USP9X, SLC17A7, FBXO7, PPP1R9A, BCAS3, DNAAF1, TGFB1, IRAK1, BET1L, RPH3AL, CDK5R2, ISG15, FBXL4, PYGL, IQGAP2, FMOD, ENSA, ETFB, CEP78, ATP6V1G1, EARS2, CLEC4D, SOCS3, MTNR1B, NUB1, ITGA6, ACOT11, SMAD7, RPS3, LGR4, GPAA1, OR3A1, DACT2, TRIM24, H2BC15, CAMKK2, NUP62, PER1, MYLK, CHRNB3, IL33R, RFC2, LPXN, KIAA0586, PTGER4, LDHB, ITGAV, PLA2G4D, TLE1, CASP6, FSHB, USP17L2, MCU, ASPN, HMGN5, DNA2, MICALL1, GFI1, RSAD1, SLC25A15, AGFG1, MAP2K6, CDKN1C, GOLGB1, CHP2, PPARD, NUP107, LRRN4, MED24, SLC25A41, NPTN, CCL2, SDC4, APOL2, EYS, MT3, ILDR2, MYOCD, KRTAP12-1, PTP4A1, FOXO1, LCN2, CACTIN, MALT1, TRAF6, COMMD1, EFCAB9, F3, FGFR2, PDGFC, B4GALT7, ANKS1A, H2AC1, FGF13, ACADL, IFT20, RNF103, PRLR, ITK, TRIB2, TRIM26, CDC7, TBC1D5, GSN, ABCA10, GNAS, ABITRAM, CD24, APOBEC3C, CHAT, TNFRSF10B, PPARGC1A, ACVR2B, MYO1D, ICE2, ALX4, SNRPF, C2CD3, WNT11, DGKK, TUBGCP3, GPR37, ALKBH7, ACVR1C, DRD3, CHTF18, ACVR2A, NDUFA12, CNTN4, NEK10, GRHL2, MBD1, BCOR, GRM1, ARHGEF9, HDAC10, LTBP4, AKAP1, MTDH, ZHX2, LIF, SLC22A4, CACNG5, GPI, CAMK2N1, PRKAG1, HMGB1, CFTR, IMPACT, MNT, FKBP1A, MLN, SELENON, PSMD7, AMACR, CD151, UBE2L3, SHH, STX5, ATRIP, CRH, PPP3R1, B4GALT4, PPP2R2A, FBN2, VPS33A, POU3F3, TGFBI, CLDN19, MEX3A, OPN5, CCDC88B, ROCK2, GLI3, SEMA5B, IFT56, OR5D13, EDA2R, SLITRK6, RHOQ, ST8SIA3, PAK4, LIFR, BRAF, MVK, RND2, PRKACB, OPRM1, DVL1, GH1, SYT2, EWSR1
Column: pone.0200003.s006.txt--Unnamed_543

Genes (284): GAR1, STK3, PAX2, PLPP1, USP8, KL, HSPB1, RABGEF1, IL25, CARD19, MBD3, RSPH1, STMN3, MMP3, PKHD1, UCN2, UBAC1, MAP2K7, ITGB4, PTPRN, KAT8, DIO2, MAPK12, COX10, MMP1, CHST10, MTPN, CLGN, ODF4, SMAD4, CTHRC1, HTR2B, TRPV3, CSK, TACR1, CORIN, MAPK3, PTPRS, ABCA1, SLC37A4, PIGR, BMPR1A, RTP3, CALCOCO2, KCNT1, YWHAH, CNIH3, H2AC6, CHD4, SMURF1, HBEGF, UBE2N, MYO15A, CIMAP2, TFDP2, CAV1, TOMM70, IRF2, GATA4, ETNK1, SMPD3, ZNF541, PCOLCE, DCPS, LMO3, FNIP2, CDKL5, TGFA, SCARF1, IL18R1, RNF208, PGR, SLC25A6, LEP, CCRL2, AMOTL1, FZD8, GSC, BRK1, ESR1, VSIR, GSK3B, UBA6, DGAT1, KIF11, DYNLL1, UBE2W, SEMA5B, ANK3, PREB, POLR2A, SRGAP3, EDEM3, PAQR3, NR4A3, TIPE3, CPA3, NOMO2, PGK2, EDNRB, GSK3A, BAP1, TXN, SNW1, PML, PSMA8, SYT13, CST9, FUT4, ATP6V0A2, CCL4, KCNJ11, PPP1R8, DOCK2, CD276, DNAJC14, CYP26B1, MRPS10, FGF8, IL9, ZNF268, MTM1, KCNE1, B2M, OTOG, IDE, HBB, OR2S2, NDUFB2, OR3A2, TAF6, TRIM23, BNIP2, EYA1, DMRTA2, BCAN, FSTL3, TP53, AUTS2, UBB, FOXN1, WNT16, CHMP4B, ING2, DMRTA1, ALCAM, ZNF638, AK2, BBS4, TMEM74, GHSR, C15orf62, S1PR2, ATP6V1A, FOLR2, ARSF, SLC25A39, RP1, MYBPC1, UBE2O, DEPDC7, SLC25A36, SASH1, GPER1, RPL21, MAFG, SCGB1A1, SASH3, ESRRA, ATP1A3, MAD1L1, SLC7A8, CLN6, SLCO5A1, IKBKB, CDH13, RGS19, GABRB1, PKN2, PPP1R16B, PRMT1, ROBO1, MICAL1, PIN1, INCA1, ADRB2, NPTN, SULF2, PAQR5, APCS, PSMD10, AMDHD1, BCOR, NFIB, ISL2, OR52I2, MED1, MYO1H, TUBE1, HCFC1, PSMC1, MSX2, MEF2C, RAC1, EPB41L5, TFPT, BCL2, SEH1L, SLC3A1, TBC1D22A, MBL2, KIF2B, SURF4, DNAJC3, FBXO24, CUX2, MIIP, SOS1, GBX2, CDCA5, CCND1, MAP3K19, MCEE, LSM14A, DTNBP1, WWTR1, RAB40C, BMP10, AVP, KANK1, IFNE, CD247, ODF1, NPRL2, GPR33, FLRT2, NUP98, RPP38, CEBPE, OR5D14, RPL37, RASAL1, LZTS2, PAM, TRRAP, ARX, SBK1, EMP2, PTPRG, ALOX12B, SETSIP, RER1, BCAP31, C1QTNF2, MBD2, PSMA3, CCDC6, F2R, NCBP2, ESCO2, PALM, SOX17, HSF2, UBQLN4, TRIM25, AURKB, HSBP1, ZC3H12D, MIS12, CCL5, TLR8, NEK6, IRS1, EPS15, GABRR2, FHL3, POLR3A, STAT3, BORCS8, CNPY2, CASP3, SHANK3, MBTPS1, PRDM2
Column: pone.0200003.s006.txt--Unnamed_544

Genes (283): RPS24, BHLHE40, MEF2C, CLEC5A, TFAP4, SPRED1, BHLHA15, FOXB1, G6PC3, CSF3, S100B, PPARG, ACTR2, SRR, CNNM4, SIN3A, TRIM21, CDK4, CUBN, SLC39A14, PDCD2, SDC4, ERF, LAMP5, CACNG2, HTRA4, CREBZF, RPS29, INSL3, LGALS9, PLOD1, VAV2, FBXO22, PTBP3, UBA6, NODAL, RSPO3, GAS6, EPHA8, CPEB3, GCNT3, GML, CDK11A, LRRC8A, FKBP1A, SMAD4, OXT, FABP1, LPAR1, OR5AR1, PIRT, PSMB5, C2CD3, CS, SCD5, CETN2, KCNQ2, RIPPLY1, TNFRSF11A, LEP, EPHA7, DCC, CSNK2A2, GUCY1A1, CD40, EPHX2, MMP2, KCNIP1, ATP2B2, RING1, CYB5A, MASTL, ADRA1B, HMOX1, CTNNB1, NMNAT2, TRPM4, DAB2IP, CHMP4C, USP43, SMYD2, TRIM35, RIPK2, ARRB2, MT3, NEURL1, ANKRD1, TSC1, HSPA4, BCL11B, YEATS4, TLR8, PTK2, DHCR24, GUCY2F, ALOX5, CREBL2, IL1R1, ITM2B, PSME2, SRF, PIGS, BCL9L, ITGB1BP1, TMIGD2, SPTSSA, PSMD4, EVI5, POFUT2, JUND, CRH, HLA-G, CITED2, NACC2, STX2, OR11H2, KISS1, FGFR2, SLIT3, RASGRP4, SCNN1D, RPLP1, TRIB1, OR2A42, LIPC, LAMTOR2, INHA, PIH1D1, SDCBP, SAA1, MSH3, ACAA1, USP18, CACNG7, PEX16, CXCL12, ADIPOQ, TAC1, NAA50, CBX8, CNIH3, GNAI3, MEX3C, TUBA8, CHST2, PIK3R3, KLF5, APBB1, BRF1, PCDHGA12, CALCA, ETHE1, MPDU1, KIF5A, BCL6B, MAD2L2, TSPYL2, EXT1, EIF2AK2, C8A, PLCG2, ZNF831, WASL, PHC1, PDE3B, H3-3A, CTNNA3, RPL6, LIPE, SPP2, SAMHD1, GRIA3, RPL41, ARHGEF11, MFF, TMEM59, KCNJ2, HYAL2, SHANK2, S100A13, CANX, PRAMEF12, GTF2H3, SLC44A1, DENND1C, CEACAM16, GADD45A, SCG2, ITSN2, CLCC1, NCS1, SEMA7A, CARD9, MARK2, IFIT2, OR12D1, PPARD, SLC19A1, ZNF366, IAPP, NANOS3, PRDX3, FOXP2, IFT20, TRABD2A, PI4K2A, MAP1LC3C, KDM5A, SKP1, ACADM, MAPK9, LGR4, EMX2, ZNF280B, VPS37C, PRKAG3, HIGD1A, SERPINE2, JAK2, SLC2A1, CROT, GIP, BLVRA, IL31RA, PRPF38A, GPR75, CNNM2, DNMT3B, SLC30A5, ZAP70, BBS9, BBS4, ADAMTS5, MAST4, TAB3, PIK3R1, MLLT1, SYTL4, ARHGEF7, AHSG, LSM10, HNF4A, IRF4, F11, MRPS21, TRAF2, WDPCP, CLIP3, ICA1, TC2N, BBS5, LMTK2, AHCYL1, GTF2B, SST, NRBP1, RGS21, PLA2G3, HECTD1, WAPL, TOR1AIP2, CCL3L3, CHN1, FOXJ1, PAN3, RHOG, C1GALT1C1, TNN, MAP2K5, FKBP4, ARK2N, PRIMPOL, CATSPER4, HNMT, BMPR1A, RYR1, FBXW11, CUL4A, MAP1B, OR4K5, PIK3CD, RUFY3, CBY1
Column: pone.0200003.s006.txt--Unnamed_545

Paper: PMC6049916 (part 108 of 145)
